Paper: PMC10169812
Gene lists read by software from the paper's tables and supplementary files (Rummagene). Names were converted to human gene symbols, whatever the organism studied; row order is not kept.

Column: 41467_2023_38058_MOESM7_ESM.xlsx-HC-Human_Gene
Caption: the HC group (P < 0.05; Lactobacillus, Lactococcus, Streptococcus, Bacteroides and Odoribacter; Supplementary Data **4**)  Supplementary Data 4
Genes (277): FUT2 CXCL3 SLC2A2 LSR BDNF ABCA1 SREBF1 CD163 FOS ACTB APOA5 XBP1 CFI LEP EPO BECN1 GALE FURIN VAMP3 TFF1 BAX BMI1 SMAD7 TLR9 NF1 CCL2 EGF CD80 GAST REL TYK2 NPY PTGER4 HLA-B BSN HMOX1 CETP CLPX FGR PLG PTEN S100A12 IL17F CD86 STAT4 MMP8 BMP4 HPR ADAM17 TLR6 CXCL5 IRF3 MTHFR TPO MX1 CTNNB1 LDHA ISG15 MTOR TFF2 NFE2L2 CCL17 IKBKB HDAC6 PLN CCL20 SMAD2 ADIPOR2 CASP6 IL2 MAPK8 GAPDH PTGS2 TLR3 BSG SOCS3 CCL11 CD2 CD83 SQSTM1 MYC STH CD27 SOCS1 NOD2 IL17A SRC TSN NOD1 MBP OGT TSLP ICAM3 JAK2 TG B2M PTGS1 TNN CARD9 MUC5B TLR4 NEDD8 EHF CD46 VDR REV1 IVD VIM ANGPTL4 CCR5 IFNAR1 PLAA TNFSF15 RIGI ADIPOQ XCL1 GH2 REG3A TLR10 KIT PTH TGFB1 CLPB SERPING1 IRAK4 HIF1A CD9 GHR KLF4 HAS2 SMAD3 CTLA4 HFE BMP2 SLC9A3 LDHD FOXO3 FOXP3 GZMB KRT10 TXN EGFR CXCR4 STAT2 ATM MN1 CFB C1S SBDS IRF5 TLR8 AICDA CARS1 CCR3 IL18 MAPK1 RUNX2 PPARA CXCL1 HMGB1 TNFAIP3 GALP MPO MADCAM1 CEACAM5 MMP9 PEPD TAB1 STATH LBP SLPI CD69 GP6 NLRP3 KRAS IL1R2 PHB1 STAT1 CXCR2 NFKBIA PDHB TLR1 VCL LPA APOE CXCL10 MLH1 SUFU XYLB GPX2 VWF LCK TGFB3 MOG CX3CL1 DEFB4A CXCR1 CCL1 MYD88 HBD C3 CDKN1A AOX1 RAG1 IL1A GML GALM ARG1 LCN2 IL4 ATG16L1 CXCL8 C1GALT1 AGA ICAM1 ABCG1 RAG2 TLR7 PRL PYY DMBT1 APP MMP10 LGALS3 CCL21 RELA CD4 MMP7 PIGR CXCL2 ACR TNFRSF9 SERPINE1 CYP3A4 KEAP1 PLS1 DEFB1 SPTB CD1D MUC4 TRAF6 TGFB2 CD19 CTSB CXCR3 TYR TFF3 TJP1 AKT1 DPP4 CFTR SRP54 CCR1 TOLLIP CCL7 PPBP VEGFA CLPP CDK2 STX2 POMC TREM2 INS CCR2 SPX CYP7A1 LGR5 IRF7 MMP13 ILK STAT3 UMOD CRP RGN CD34 IL13 TSHR
